Paper: PMC12293600
Source: Rummagene, which extracts columns of genes from supplementary tables. Genes are given as human symbols even where the study used another organism, and not in the table's order.

Column: cancers-17-02365.nxml-Table_1-Gene_Name
Genes (7): GAPDH, CD68, MRC1, CD86, MICA, IL10, EHHADH
